Paper: PMC3487109
Gene lists read by software from the paper's tables and supplementary files (Rummagene). Names were converted to human gene symbols, whatever the organism studied; row order is not kept.

Column: fgene-03-00229.nxml--Unnamed_0
Caption: to DNA shortage, not all DNA samples were analyzed for all polymorphisms. In Table **4**  Comparison of allelic frequencies of CYP1A1, CYP1A2, CYP2A6, CYP3A4, CYP3A5, CYP2C8, CYP2C9, CYP2C19, CYP2D6, CYP2E1, GSTM1, GSTT1, UGT2B7, and MTHFR in Caucasian, Japanese, and Chilean populationsEnzymeCYP1A1CYP1A2CYP2A6CYP3A4CYP3A5CYP2C8CYP2C9CYP2C19CYP2D6CYP2E1GSTM1GSTT1UGT2B7MTHFR
Genes (14): CYP1A2, GSTT1, CYP1A1, CYP2E1, CYP2C9, CYP3A5, CYP2A6, CYP3A4, CYP2C19, MTHFR, CYP2D6, CYP2C8, UGT2B7, GSTM1
